Paper: PMC5473931
Source: Rummagene, which extracts columns of genes from supplementary tables. Genes are given as human symbols even where the study used another organism, and not in the table's order.

Column: 41598_2017_3976_MOESM2_ESM.xls-Table_S4-1-Unnamed_1
Caption: 299 and 242 DEGs were detected in the comparisons of TH to YH (Table **S4**)  Supplementary Table S4
Genes (278): BCKDHB, ACOT6, METAP1, RPLP2, SCN2A, SETD7, GNG7, SERPINB9, LSG1, DCAF6, CTSW, RPL10A, DRAM1, BAIAP2L1, ASB15, IRF1, ACTC1, SYNRG, ITFG1, NQO2, DPP4, TCAF1, LDHD, OSBPL11, TNFSF10, RNF11, CAP2, MCFD2, MYLIP, SULT1C4, RETSAT, PRKAR2B, CRBN, PTCD2, ACSS1, HBB, EFHD1, C4BPA, CKM, RPS7, BROX, RNASE4, RPL34, RAB9B, CAT, RPL27, NFS1, ANKRD23, PCMTD1, EIF4B, OXSR1, ITGB5, EIF4E3, PFKM, KBTBD12, EZH1, TMEM140, TP53INP2, PPM1E, GBP2, PCSK6, FZD7, DDO, FGF1, CDCA7L, CORO1A, ULK2, TSTD1, MYOM2, CXCL10, SLC30A9, ACAD8, TGFB2, CITED2, GBP4, GIPC2, GOT2, GP1BB, PALM, NPPB, KAT2B, RPL13, CDHR1, CFI, MAPRE2, ABHD6, CCL5, CCN2, PRKACB, LRRC2, QSOX1, SYNM, PTPRC, SLPI, GNLY, OAS2, NEK7, LYRM2, C1QC, FBXW8, NDUFS1, RHOBTB3, FUNDC1, UBD, NKG7, ACACA, SLC25A34, NUBPL, INPP5F, RXRG, NPPA, ZFAND5, SYNPO2, RBL2, PLIN4, RPS9, PPM1B, ITGB1BP2, ZNF770, CRYAB, TSC22D1, PLIN2, RPL18A, PTPN21, BTBD1, SMYD1, ALDH6A1, MYPN, PDE4B, GHR, ZNF22, CXCL12, PRKAR2A, TM6SF1, FYCO1, RPS21, LNP1, FECH, A2M, ZBTB4, NOMO1, HMGCL, ACTA1, PLPP3, UCP2, MT-ND3, HAMP, KPNA3, MT-ND6, PPM1J, FITM2, PEPD, WWP1, RPS6, KLHL12, ZNF277, NIBAN1, KLHL38, ALDH5A1, SLC8A1, ASB11, BGN, CD300LG, SLC22A3, FOS, ASB5, FBXL3, MGST2, OGA, LDB3, CORIN, NIT2, TGOLN2, ADGRF5, FBXO32, PLEKHA2, DECR1, KIAA1191, SMYD3, PINK1, MYL1, IGFBP5, MZT1, CD53, RFTN1, GRK3, PTPRCAP, PNPLA8, IGF2, CXCL9, GOLPH3L, PDLIM3, HSPE1, MR1, MYH6, GBE1, HSD17B4, TOMM70, LCP1, C1QA, CAST, RPL35A, KLHL31, HUS1, CLU, ADHFE1, RPS2, PECR, FBXO40, USP28, ACBD5, PPP1R12B, ANKH, CD3E, ETFA, RAB30, DYNLT5, FCGR2B, INSR, RTL6, RPL23, CTNNAL1, TSPYL1, EPHX2, LAPTM5, MYL7, RHOT1, EPHX4, APOD, SLC25A23, AKAP11, PPM1A, TXLNB, SLMAP, CFD, PJA2, RPL18, TMEM120B, RBM20, AMACR, SELENBP1, NDUFAF7, CDADC1, EGLN3, DES, RPL35, GNS, CSRP3, VWF, FLT1, LAP3, NT5C1A, CPLX1, CALCOCO1, GLG1, ADGRG1, OBSCN, LRRC39, KCNIP2, YBX3, EIF5A, PRELP, AQP7, GBP1, LDLR, MMRN2, DNAJC5G, ECHDC3, GATC, HDAC9, STAT1, SUN2, NDUFAF1, MYOM3, CES1, MITF, CYP27A1, CS

Column: 41598_2017_3976_MOESM2_ESM.xls-Table_S4-2-Unnamed_1
Caption: 299 and 242 DEGs were detected in the comparisons of TH to YH (Table **S4**)  Supplementary Table S4
Genes (224): HAO1, CCL16, TTC36, GGH, NPHS2, EGF, MT1A, TMEM176A, SLC22A1, GGT1, KLK1, SLC4A4, HSD17B2, AGT, CRYZ, MAL, UBD, SLC44A4, RARRES2, GPT2, MYOM3, TSPAN1, FOLR2, TMBIM6, TXNDC17, ASS1, SLC25A6, NHERF1, CA12, PRXL2A, ATP6V1B1, ALDH4A1, ADGRV1, CNDP2, SORD, CAT, DEFB1, TF, IFRD1, DIO1, FTCD, APLP2, ITGA5, CTSB, ACY1, TSPAN33, ASPDH, HPGD, FABP3, AGMAT, CXCL10, DNAJC5G, PC, CD24, SYNPO2L, NHERF4, LIX1, MYPN, SLC22A8, MT2A, ALDH9A1, SLC5A12, SLC22A6, GALM, PEPD, ALDOB, SLC16A12, SERPINB2, SCRN2, CPB2, TP53INP2, APOM, DAO, SERPINE1, PON1, PRKACB, ROGDI, CARHSP1, FBXO40, PDLIM5, UPB1, TMEM174, DAB2, RBP5, MFAP5, CYB5A, GNG7, LGMN, CD81, KNG1, KMO, ALDH1B1, TMIGD1, PCK1, CUBN, AKR1C3, FTL, PNP, NAT8, PHGDH, LMCD1, CCL2, SMS, CLDN10, SLC12A1, CALB1, TMEM176B, ECHDC2, STIMATE, SLC7A8, PAPLN, PTH1R, DPEP1, GATM, FAH, BHMT, ENPEP, MCCD1, CTSL, FYCO1, SPINT2, CDA, ALDH6A1, CLTRN, GFM1, CLEC18A, MIOX, ALDH1A1, SLC25A1, FLNC, WFDC2, TMEM213, VNN1, BBOX1, SLC13A1, PDZK1IP1, SLC1A5, PMM1, FXYD2, DMGDH, NDRG1, CDHR5, AGXT, HAO2, TINAG, AKR1A1, SELENOP, SLC6A18, UPP2, ANKRD2, GPX3, SLC51B, PM20D1, FGL2, PDZK1, MME, FBP1, CHM, HNF1B, OCIAD2, APOC3, DNAJA4, ACSM2B, IGF2, ACE2, TMEM252, PSAT1, BEX1, SLC5A2, TMPRSS2, KCNJ16, CYP2A6, RIDA, PDLIM3, AKR7A2, UMOD, FXYD6, FXYD4, ALDH1L1, HOGA1, ACSM4, FRMD1, AQP2, SERPINF2, ACAA1, EPCAM, SLC37A4, PCK2, ANPEP, TM4SF1, SLC47A2, AADAT, CDH16, COX6A1, LRRC2, DDC, SDSL, SLC22A12, CYP2D6, XPNPEP2, HNF4A, TST, ALDH2, PGRMC1, ABAT, PRODH2, LRP2, KL, AGXT2, CTH, MYH6, MRC2, AMN, DPYS, HPN, UGT1A6, FMOD, FITM2, KHK, ISG15, ACMSD, DDAH1, NFKB1, GGACT

Column: 41598_2017_3976_MOESM2_ESM.xls-Table_S4-3-Unnamed_1
Caption: 299 and 242 DEGs were detected in the comparisons of TH to YH (Table **S4**)  Supplementary Table S4
Genes (158): SMYD1, MYBPC3, KLHDC3, DCN, LDLR, MMP11, MGST2, CCL2, PDK4, PDLIM3, PPP1R12B, NEK7, NIBAN1, CD44, GP1BB, CCDC141, RPS18, TMEM120B, S100A10, MCFD2, PRKAR2A, NIT2, DDC, MYOM2, KCNIP2, APLN, ALDOC, SRL, CRYAB, DCAF6, B3GALT2, NPPB, RPL3, GNLY, ME2, COQ10A, NT5C1A, CAMK2G, PFN1, LBH, KLHL31, CAMKK2, PDE7A, IGF2, IFI27L2, HMGCL, COQ8A, CKM, FGF1, TNNT1, PYGM, SELENOP, MCCC1, SLN, CFD, DES, MASP1, NDUFAF1, IGFBP5, CALCOCO1, YBX3, NR4A1, TMEM163, ALDH6A1, DTNA, CASQ1, MAPRE2, C1QC, ATF3, ANXA2, ANKRD2, PRKACB, PPP1R14B, TIMP1, BGN, TRIB1, DIPK1B, CES1, PLXNB1, CD151, ALDH4A1, TSPAN2, FYCO1, ETFA, BCKDHB, CRYBG3, PDE4B, OGN, PPIA, NDUFS1, DECR1, SYNM, ATP1B4, RNF207, SERPINB2, RNASE4, MLF1, EFHD1, NREP, SYNPO2, CCDC3, HAPLN3, LRRC39, GLS, ACTC1, RNF122, CHM, RNF11, PARP1, SERPINE1, FHL2, PCSK6, SMYD3, KLHL38, C1QA, CACNG6, NPPA, PINK1, CXCL12, SUCLG2, ADSS1, GNG7, MYOM3, PFKM, G3BP2, LNP1, TNFRSF12A, TNC, C4BPA, ASB15, DHRS4, APOA1, GLRX, FECH, KCNA5, ASB11, ENO3, MT2A, COL3A1, MRAS, MYH6, STRADB, UBD, ALK, S100B, SLC5A6, PHLDA2, CAST, PECR, CSRP3, HAMP, PNRC1, RBM24, MYPN, DHRS3, BTBD1, ADHFE1, STIMATE

Column: 41598_2017_3976_MOESM2_ESM.xls-Table_S4-4-Unnamed_1
Caption: 299 and 242 DEGs were detected in the comparisons of TH to YH (Table **S4**)  Supplementary Table S4
Genes (342): SLC25A34, SARDH, HSD11B2, ENPEP, MX1, AADAT, ALDH6A1, CLTRN, SEMA3B, AQP3, ACSS3, PCK2, AGT, SLC6A18, AGXT2, NAALADL1, SLC37A4, CTSH, SRI, GALM, SMCO3, NPHS2, TMPRSS2, CYP24A1, COX6A1, A2M, EPS8L2, NIPSNAP1, PMM1, SCN2A, KL, GPT2, WBP2, KHK, NPL, AMN, TST, ACSM4, CXCL10, SMPDL3A, MAN1C1, PC, COL15A1, MT2A, DPEP1, ACTC1, PSAT1, CIB1, SLC47A2, CLEC18A, NAT8, SLC6A19, SLC25A20, FXYD2, DHRS4, AGMAT, CYB5A, SEPHS2, FOS, DAO, TPD52, AKR1C3, PRODH2, RHOB, CXCL16, PCK1, CYP2A6, EGF, COL1A1, NIT2, ALDOB, CLU, TMEM252, HOGA1, LRP2, SERPINF2, UPP2, RBM24, MRC2, TSPAN1, OCIAD2, VNN1, HAO2, AGXT, ABHD4, SHISA5, FOLR2, APOC3, BPHL, PTH1R, CFI, RARRES2, SLC12A1, H2BC5, SLC51B, ACSM2B, CD24, GK, RRAD, PDK4, SLC16A12, ATF3, SLC25A6, CYP2D6, PRELID1, RDH16, NDRG1, DPP4, SLC13A1, PECR, CA2, DDAH1, VDR, HACD1, XPNPEP2, FHL2, KRT8, SLC22A2, ALK, MAOA, ECHDC2, GGACT, ALPL, BEX3, EPHX4, CREG1, BEX1, ATP6V0E1, DEFB1, CA4, FMO3, ASPDH, ASPA, IGFBP2, HSD17B14, CARHSP1, FBP1, AQP2, SFXN1, PHGDH, NREP, FXYD4, FMO5, PROC, BTG2, FTCD, BHMT2, TMSB10, FAH, GGT1, NQO2, GJB1, BEX4, SMS, SERPINB2, ALDH9A1, CRYZ, ATP6V0D1, EPCAM, CA12, EHHADH, SLC16A4, CNDP2, IFI27L2, CPT1A, HNF4A, SLC22A8, ALDH1L1, ATOX1, KCNJ15, SLC25A1, AQP1, MCCD1, SH3BGRL2, F2, WFDC2, NPPB, GLTPD2, KNG1, PRR15L, SPINT2, ACE, HNF1B, GATM, ACAA1, UPB1, TMEM125, RENBP, DIO1, CAT, CLDN10, CDH16, ACE2, PDZK1, GRN, NR4A1, ASS1, CCN1, SLC7A8, TMEM174, PLAC8, PM20D1, SLC5A2, TNNT1, AKR7A2, AKR1A1, MAOB, SLC13A2, CTSB, HSD17B2, PAPLN, CHM, HAO1, TSKU, BAAT, RNF152, SLC22A1, CCL16, ZNRF2, GGH, SLC39A5, DMGDH, ANPEP, KMO, APLP2, MFAP5, EGR1, AGTRAP, MX2, APOM, CALB1, ADGRV1, SELENOP, BHMT, HABP2, GPX3, FMO1, MAL, BBOX1, SLC22A12, TSPAN33, TMIGD1, EPHX2, EFHD2, HPD, DAB2, KLK1, SLC5A12, MYH6, SLC1A5, PDZK1IP1, ACMSD, SLC3A2, MIOX, PGRMC1, UGT1A6, PLA1A, COL3A1, ALDH1A1, ATP6V1B1, PRDX5, SERINC2, PEPD, PCCB, CDA, NMRK2, SERP1, TXNDC17, TTC36, ALDH1B1, SORD, LGMN, GSTO1, ALDH4A1, PON1, CUBN, RIDA, HDAC9, RAB11FIP3, LBH, ALDH2, TMEM176A, KCNJ16, HPGD, TMEM176B, IDH1, GFM1, GADD45G, CTSL, NHERF4, TMBIM6, TINAG, DDC, NIT1, ACOX1, SOD3, SDSL, RAB5C, UMOD, SCRN2, SLPI, KIF12, SLC22A6, CCN2, DUSP1, NAAA, CPB2, VIM, MME, TF, ID2, ROGDI, ISG15, FRMD1, SLC44A4, CNDP1, PRXL2A, CDHR5, PBLD, IFITM1, PLPP4, NHERF1, PRIM2, MSMB, RBP5, CTH, SLC4A4, SDC1, PNP, SCP2, PALM3, ITGA5, CAV1, ACY1, HPN, FRZB, ABAT, SLC15A2, TMEM213, DPYS, MT1A, FTL

Column: 41598_2017_Article_3976.nxml--Protein
Caption: It is worth noting that **2**  Summary of hypoxia-regulated differentially expressed proteins (DEPs)MYL7PTPMT1PDLIM3A2MC6CRYABPDK4ERK2ACENAPGCPS1HSPE1DECR1AHSGENO3MRPS26DCNCOL3A1COL1A2KRT8
Genes (20): NAPG, COL3A1, PDLIM3, MRPS26, ACE, A2M, KRT8, CPS1, MYL7, MAPK1, PDK4, COL1A2, AHSG, HSPE1, C6, DECR1, DCN, ENO3, CRYAB, PTPMT1

Column: 41598_2017_3976_MOESM5_ESM.xls-Table_S7-1-Unnamed_1
Caption: detected in TL vs. YL, TH vs. TL, and YH vs. YL, respectively (Table **S7**)  Supplementary Table S7
Genes (352): HSPB1, F13A1, GBP1, MARCKS, RIGI, THY1, PTDSS1, DPH5, EDF1, COL11A1, ITIH4, WARS1, KRT79, UBA3, OLFML3, HSPA4, ACTB, NES, COXFA4, AP2S1, NID1, XIRP1, MRPL44, S100A8, LMCD1, PTBP1, KRT75, F9, DUT, S100A13, OAT, UQCC2, RBKS, PRPF38B, HSD17B12, GBF1, KRT1, GADD45GIP1, H1-3, LAMA2, MFAP2, MYL1, LCMT1, HSPB7, POSTN, ENOPH1, LYRM1, IPO4, CKM, HRC, KLC4, TOP2B, C4BPA, EIF3H, SIRT3, DHRS7C, PRPH, CKB, MYL7, ABLIM3, FASN, PSMB6, HPX, ARPC5, LMNA, FAM120A, NPEPL1, APOC3, ATP2A2, SURF4, GPC1, ABCB1, PHYH, XDH, HBB, SYNRG, MAPK1, NCAM1, RAD23A, WDR5, MT-ATP8, ROR2, RPL21, DNAJA1, LMOD2, SNRNP200, RDH13, NOL3, HMGCL, OGN, TMSB4X, RHEB, MSI2, FLNC, DNAJC13, PRELP, SF3A3, FCN2, ARL6IP1, LSP1, CSTB, NCLN, PDLIM3, ANXA6, MYL11, PTPMT1, C9, EWSR1, TMEM177, ABCF3, TPM3, USP28, EIF2AK4, SCO2, PPME1, G3BP1, CAV2, KRT8, ARL3, COL1A2, GAPDH, PSMB9, AHSG, PSME1, LUM, FAU, DSC1, FHL2, HSPA1B, COL6A2, ARPC4, PARK7, APOA2, EIF4G1, AGT, DCTN5, ILKAP, ATP6V0A1, TUBB2B, PSMG4, SLC68A1, AFDN, DDX5, DDX3X, LYPLA1, UBA2, SRSF6, NUCB2, SBK2, MMAB, PRMT1, CYB5A, NTAQ1, H2AC20, PRKAR1A, GCN1, SMPX, KIF1C, BGN, DDT, BTF3, EIF2A, MFGE8, APCS, H1-10, AIMP1, TMOD3, PAIP1, RETSAT, NEK7, STAT1, CDK5, BOLA3, UBE2B, NPM1, CTSB, NENF, OSBPL10, ART3, TAX1BP3, DECR1, LAMTOR3, EXOSC9, EPHX1, ENO3, RBM39, SMTN, DCN, SERPINB2, MAPKAPK2, CRYAB, HNRNPA1, MT-ND1, LCP1, LNPEP, DR1, S100A6, VPS36, MRPL14, SHC1, SAE1, CHORDC1, WDR77, ITGA5, EIF5, COL3A1, KTN1, ZPR1, FILIP1, SERPINA1, VPS13C, FKBP11, APRT, RPS19, KDM1B, ANXA1, GGT5, COL6A1, DHDH, TPT1, AQP1, RWDD4, ITIH3, HSP90AB1, NEXN, U2AF1, SLC12A7, CAMK2G, PHKA2, CD63, CLEC3B, PPOX, RASIP1, DNAJB11, ACOX2, A2M, ANKRD66, STIP1, CHID1, SYNCRIP, ERAP1, SERPINB1, SCARB2, ASS1, RIMOC1, VARS1, SNAP29, PHKB, ATOX1, H1-5, GBP7, PYGB, TGFBI, MYDGF, HSD17B14, PPIH, ARPC1B, HMGA1, KRT10, COL5A2, FCER1G, ARHGAP10, CASP7, NAA10, TIMM50, TMX2, HNRNPA0, FBN1, NANS, ATL2, NSUN2, PPP1R14C, EPHX2, EHBP1L1, CREB1, TFRC, SERPINA6, ALB, CORO1A, APOOL, TRIP12, MACF1, H2AX, KIAA0825, ACLY, ETFRF1, SDR39U1, BPHL, BNIP3, BPNT2, CARD19, FABP4, EIF2B1, IDH2, KYAT1, SELENOI, ASPN, SI, CCNE2, TAGLN, PCARE, MRPS26, SCRN3, PGAM5, UACA, FBP1, NIT1, YWHAQ, CA2, RPS9, FH, XIAP, GNG7, MTERF2, GRPEL1, HSPE1, RENBP, MBNL2, SMYD1, NRAP, ACE, RRAGD, FTH1, HCLS1, ABHD14B, BABAM2, REEP5, GSN, ARF4, DOP1B, NAPG, COX7A2, SRP68, HSPB8, AHSA1, CPS1, FBLN5, SERPINB10, PABPN1, RASGRP4, H2BC15, LAMB1, TF, FAF2, COL14A1, PGM1, GPD1L, FUCA1, IDH3B, MTFR1L, C6, ATP6V0D1

Column: 41598_2017_3976_MOESM5_ESM.xls-Table_S7-2-Unnamed_1
Caption: detected in TL vs. YL, TH vs. TL, and YH vs. YL, respectively (Table **S7**)  Supplementary Table S7
Genes (207): H1-3, NAPG, C3, CARD19, COQ4, CARS1, OXCT1, HADHA, APOA1, SERPINF2, NPLOC4, COX17, DCN, C6, SPATS2L, ACOX2, GSN, ART3, MTFMT, ITIH4, RETN, OAS1, RWDD1, IDH3B, SCRN3, HMGA1, HNRNPC, TIMM50, RDH13, HSD17B12, C8B, XIRP1, SKOR2, RPLP2, AQP1, KRT8, MTFP1, H2AC20, C4BPA, MLYCD, MT-ATP8, TRMT112, ANXA6, H2BC21, ACE, TFRC, DDT, SCO2, RRAD, AMACR, CHCHD10, EPHX2, SAFB, CPS1, PTDSS1, MRPS26, MAGED1, DNAJC13, RIGI, KIAA0825, OTC, PGP, TMEM38A, NIPSNAP3B, UCHL3, POFUT1, ANKRD1, ALDH2, AZGP1, PARVB, TCAP, LDHB, ACAT1, ECHDC1, MMS19, NQO2, FYN, FUS, SUSD2, COL11A1, OAT, S100A13, F13A1, LXN, CRYBG3, PYGM, APOA2, FH, OGN, ATPAF2, LAMTOR3, A2M, CAPN2, HRC, TRIP12, HPX, DPH5, CLEC3B, DECR1, STIP1, CORO1A, RALB, TMSB10, ATP6V0D1, MYL1, DCPS, MT-ND1, WASF2, LSP1, TMEM177, FABP4, SFXN4, SERF2, EMILIN1, ILKAP, HSPE1, PTPMT1, AASS, LACTB, PBLD, HNRNPD, TSC22D3, ACTR1A, GGT5, CHCHD2, RIMOC1, ALDH1A1, BNIP3, TSPAN14, SDR39U1, EPHX1, MTHFD1, RAB9A, XIAP, PRKACB, DARS2, MVP, ASB2, APCS, KRT75, FBP1, CUL9, MYL7, BPHL, H2BC15, EMILIN2, DSC1, ASPN, HSD17B13, SF3A3, NDUFV3, ARHGAP10, ADPRHL1, GNG7, SENP6, DPT, CLU, COL1A2, GPC1, HSD17B10, DCTN5, STRN3, PRXL2A, ACTB, F9, ACOT4, AHSP, RGN, FAM114A1, ZPR1, SUMO2, MFAP2, ISG15, DHDH, KDM1B, PAPSS2, ABCB1, IPO4, MRPS7, MYOT, PHYH, DOP1B, NIPSNAP3A, UBXN1, COL3A1, CCDC102A, FGF1, PACS1, PCOLCE, ACIN1, TOMM40, CP, UCKL1, AGT, RWDD4, ARF1, THOC2, NANS, HCLS1, GART, C4A, GLB1, HNRNPA0, LUM, HP, ENO3, HAPLN3

Column: 41598_2017_3976_MOESM5_ESM.xls-Table_S7-3-Unnamed_1
Caption: detected in TL vs. YL, TH vs. TL, and YH vs. YL, respectively (Table **S7**)  Supplementary Table S7
Genes (301): FAU, OAS1, PGK1, MTFP1, EIF2AK4, ODC1, KRT8, LAMTOR3, MFGE8, RAB31, BNIP3, RIGI, COX7A2, LSM5, OAT, USP28, REPS1, POFUT1, LRG1, PCARE, GSTP1, FXN, NUDT2, RTCA, ANXA1, SHMT2, LMCD1, HMGCL, H2AX, VTN, MTFR1L, CHID1, SRP68, COA6, WARS1, TRIP12, PACSIN2, SELENOI, MAGED1, NCLN, CNN1, MLYCD, CHCHD2, DNAJA4, SNRNP200, CKAP4, CAMK2G, UACA, ATP1B1, AIMP1, MT-ATP8, ATL2, DNPH1, RAB8B, DERA, CD44, DECR1, TMSB10, RPS8, FETUB, HMGCS1, PGRMC2, MYL7, MACF1, EIF2A, SUSD2, GOLM1, GLRX5, ACOT4, CHCHD10, FCN2, FTH1, APOA2, YME1L1, APRT, MRPS26, ABCB1, HSPB7, PACS1, MYL4, ARHGAP10, COPZ1, ARL3, SNAP29, LRPAP1, LMOD2, CLU, XIRP1, KIAA0825, FLNC, RENBP, NPEPL1, CD63, PAFAH1B2, RPS9, PGAM2, MT-ND2, SMPX, SERPINB2, PGK2, NIBAN1, RGN, HSD17B13, ENOPH1, SMTN, UBE2B, MMAB, CSTB, ENO2, ACY1, TOR1A, RPL10, DARS2, DDX23, CTSB, COL1A2, PSAP, CAPG, RETSAT, TMOD3, CPSF6, VPS36, RPL36, HAPLN3, C4A, SRP54, APOA1, ANO10, METAP1D, ACOX1, NTAQ1, UCKL1, KIF1C, XPNPEP1, NANS, RPL14, YWHAQ, CASP7, WDR77, RIMOC1, VARS1, EPHX1, GAPDH, OLFML3, PABPN1, OSTC, TMEM109, NPM1, ANKRD1, KLC4, ATP6V0A1, REEP5, RAD23A, ENO3, ACTG1, ACOT13, TARS1, SRSF6, HP, AGT, ABCF1, MTPN, FH, ANKRD66, STT3A, U2AF1, RAB9A, H1-3, COXFA4, NAPG, PPM1B, CRYAB, HSPA1B, PPIF, CPS1, PYGM, PPOX, APCS, HADHA, AHSG, OSBPL10, THBS1, TUBB2B, CLNS1A, TBCD, FAM120A, SF3A3, A2M, SAFB, MRPL14, PPIH, MAPKAPK3, BOLA3, RPL34, C6, H2BC15, IDH2, COX17, LPCAT3, ASB2, ATG2B, FILIP1, COX7A1, PTDSS1, GCN1, NES, GFUS, EIF5, PDK4, ACE, ATOX1, RAMP2, ARL1, RPL3, NOL3, DDX5, DCN, CKB, GPC1, PSMG4, PDLIM3, NQO2, FHL2, DNAJA1, PAIP1, NIPSNAP3B, HSPB8, APOB, TSLIG1, HYI, CDK5, KTN1, KRT79, ABCB6, MRPL44, C4BPA, PRELP, SRL, RASGRP4, PRPF40A, MB, IPO4, NRAP, SFXN4, DNAJC13, BABAM2, SURF4, FUCA1, TOMM40, LUM, TPI1, GSR, ABLIM3, KLC1, MDP1, SI, PRPH, VPS13C, NIPSNAP3A, CRYBG3, EMILIN1, TPM3, ESPL1, HAGH, MMS19, SNX9, SYNRG, DPYSL4, GADD45GIP1, MGST2, NID1, BPNT2, SHC1, ADAMTSL5, UBA2, UCHL3, PFKM, F13A1, MTERF2, SEC11A, WDR5, TMEM38A, CUL9, ACADM, GNAI1, RPS23, WASF2, PTPMT1, PREX1, XDH, BCKDHB, F9, PTBP1, XIAP, HDLBP, AIF1, ATP2A2, DHRS4, HSPE1, NDUFA3, UBXN1

Column: 41598_2017_3976_MOESM5_ESM.xls-Table_S7-4-Unnamed_1
Caption: detected in TL vs. YL, TH vs. TL, and YH vs. YL, respectively (Table **S7**)  Supplementary Table S7
Genes (203): AHSG, PGK2, DCN, PIP4K2A, ILKAP, IPO4, H2AX, COMT, DR1, PRELP, KRT8, SCO2, CSNK1A1, RPN2, CCDC102A, MAGED1, QSOX1, HNRNPR, RRBP1, MYL7, OAT, RPL14, CYB5R3, NANS, ARL6IP1, OGN, PHYH, STAT1, PSME1, LSP1, ACE, CIRBP, RGN, MTMR9, RIMOC1, TIMM50, CARS1, DSC1, SERPINB1, POFUT1, SNX2, AIF1, RAB8B, ACTB, C6, TRIP12, GGA1, PRPF38B, HSPB1, AHSP, MARCKS, IDH3B, SKOR2, CNN1, BTF3, CLNS1A, FAF2, APOA1, ARHGAP10, C4BPA, PTPMT1, TRMT112, SLC68A1, COPZ1, GART, H1-10, RBM39, THY1, MRPS26, SPATS2L, APCS, HSD17B13, ECHDC1, MYL4, LCP1, COL11A1, LDHB, S100A6, MYL1, MYH11, TPM3, RAB9A, H1-3, PRXL2A, ZPR1, CA2, SERF2, DCPS, HCLS1, UBE2A, IGBP1, G6PD, RWDD1, PPIH, FUBP1, BNIP3, COL3A1, PSMB9, H1-5, EHBP1L1, AP2S1, HSD17B10, PPP1R14C, PDK4, GBP7, LUM, LSM5, SRP54, KRT1, CLYBL, BPNT2, HNRNPA0, XPNPEP1, HNRNPD, COTL1, EXOSC9, SRSF7, OLFML3, CD44, DYNC1I2, KRT79, RPL10, OSTC, HPX, CNN3, ALB, ARPC5, BGN, KRT10, GNG10, ACOT4, YME1L1, SERPINB10, BLVRB, EMILIN2, XDH, RAD23A, LMNA, ISOC2, TOMM20, KDM1B, RPL34, DOP1B, ACOT9, COA6, SF3A3, FITM2, CFL1, ITIH4, PARVB, HNMT, PSMB6, NIPSNAP3A, ACLY, ACIN1, DPYSL4, GADD45GIP1, PSME2, FASN, COL14A1, CKB, MYL11, LDHD, H2AC20, TAGLN, HP, DECR1, HSPE1, COL1A2, TMSB10, RPL4, S100A8, KIAA0825, XIAP, DCTN5, ANO10, CPS1, NAPG, RAMP2, ISG15, HDGF, SLC2A4, SPCS3, HMGCL, GAS6, ATP2B4, FAM114A1, RPS9, CLIC2, FCN2, VIM, CORO1A, GBP1, EGFLAM, MT-ATP8, GBF1, UACA, REPS1, ADPRHL1, HBB, PPP1R14A, KRT75, CD14

Column: 41598_2017_3976_MOESM4_ESM.xls-Table_S6-2-Unnamed_2
Caption: were detected in both the TH vs. YH and TH vs. TL comparisons (Table **S6**)  Supplementary Table S6
Genes (8): AP1S2, AGT, GADD45G, CRYAB, DUSP1, CCN2, CD34, BTG2

Column: 41598_2017_3976_MOESM4_ESM.xls-Table_S6-3-Unnamed_2
Caption: were detected in both the TH vs. YH and TH vs. TL comparisons (Table **S6**)  Supplementary Table S6
Genes (21): PLAAT3, SLCO3A1, PFKM, PFN1, CD44, IPO5, FN1, CCL2, GLRX, SMS, CFD, TGM2, ATF3, ENTPD6, FLNC, MMP11, FGF1, PPP1R14B, ITGAV, DPYSL2, DHRS4

Column: 41598_2017_3976_MOESM4_ESM.xls-Table_S6-4-Unnamed_2
Caption: were detected in both the TH vs. YH and TH vs. TL comparisons (Table **S6**)  Supplementary Table S6
Genes (5): CCL2, AGT, ARHGDIB, AP1S2, FLNC
